Gene lists read by software from the paper's tables and supplementary files (Rummagene). Names were converted to human gene symbols, whatever the organism studied; row order is not kept.

Genes (13): ACSS3 DAB1 DCDC2 DIP2C DLGAP1 EHBP1 FBLN1 GALNT2 GRXCR1 LYRM4 MACROD2 PDIA5 SLC6A11
Column: v1.xml-TABLE_III-Gene_Symbol

Paper: PMC6043419
